Paper: PMC8648125
Source: Rummagene, which extracts columns of genes from supplementary tables. Genes are given as human symbols even where the study used another organism, and not in the table's order.

Column: pgen.1009918.s004.xlsx-CEWAS-ENSG
Caption: Contrasting the significant genes detected by each method (**S4 Table**)  Gene detection statistics.(XLSX)  Click here for additional data file
Genes (359): UQCRC1 ZNF197 SMIM32 DOT1L LRRC37A EMX2 HSD3B7 PLA2G15 ZNF770 GCN1 FUT2 SLX1B DOC2A PBRM1 CALN1 JRK MON1A APOC1 FURIN TESC CLPTM1 STAU1 TMEM200B MTMR9 DCAKD GIGYF1 SCARB2 ZMIZ2 KCNB1 RPA3 CCDC68 ERCC2 PACSIN3 HEXIM1 IP6K2 SH2B1 PCCB HARS2 ARFGEF2 TMEM219 STK4 NDUFAF2 PPP4C RNF123 PRSS36 SLC39A13 OSBP2 NCOA1 HABP4 SCAI TUFM TAF6 SPCS1 MRM2 WNT4 DOCK4 STRC VPS29 TNFRSF13C SFMBT1 PHETA2 DHX38 ZNF296 MARK4 CD38 VSIG2 WDCP GPNMB AKIP1 AFF3 ATP23 DPY19L3 KLC1 SULT1A1 PPP6C PROX2 RAB13 GOSR1 B3GLCT FAM86B1 CYP17A1 YPEL4 FCF1 DND1 CNNM2 MS4A4A HYAL1 STIMATE NDUFS2 CYP2D6 GCC1 PICALM HP1BP3 TAL1 PBX4 GPX1 TMEM33 NISCH ZNF800 LSM1 GATB SOX7 LTBP2 NPM3 NME2 YPEL3 ZDHHC5 CILP2 TKT PFDN1 DCAF16 LRRC4 SEMA3F PCDHA8 SMIM45 TFB1M RPRD2 FCER1G NPIPA2 GSTM4 TMCO6 SHISA8 NME1-NME2 MBTD1 ADISSP NRDC MAU2 COA8 STX4 CDH8 ATP2A1 FBXW9 TREX1 FAM167A CUL3 TUG1 CDHR1 AP3B2 NPIPB9 ANP32E GMPPB APOBR KLHL32 GNAI2 RBM6 RTN4RL1 NDUFAF6 ELP4 RBL2 TEX14 ZSWIM7 NAGA NPIPB6 C9orf72 MMAB LETM2 RC3H1 ENOPH1 CPEB1 MIEF1 BTN3A2 NLRC4 ZNF391 FES QARS1 SND1 THOC7 POLR1G INO80E AMT STX1B SLC12A5 DISP2 ACE NDUFA13 APOC2 RHEBL1 SNX19 ZMAT2 GRM8 ITIH4 SEMA3G BLOC1S3 RABEP2 SGTB TET2 PVR MINDY2 DUS2 TTC19 SLC35G5 CPEB3 UBE2D3 PEF1 PRKAR2A GATAD2A LMAN2L H4C3 MCRS1 CRAT GNL3 ATXN7 TMEM106B IGSF9B H4C8 TAOK2 TIMP4 NUP160 C1QTNF4 TNKS2 MFAP3L TSNARE1 PCMTD1 DALRD3 SCRIB CORO7 ZNF184 RSRC1 MMS22L SGF29 SETD6 INKA1 ZNF502 LRP4 WDR82 CEACAM19 ATP13A1 NFATC2IP ELP1 PLEKHM1 MCHR1 CYRIA PLEKHB1 C3orf18 GPT BORCS7 ARL14EP FNBP4 LRRC37A2 MGAT3 ZNF112 FOXO6 FBXL4 CDC14B CCS HAPLN4 KMT5A DDX27 NR2F1 NUP42 CHMP3 CGREF1 TRIM38 FGFRL1 SMDT1 PGF TMEM258 GLYCTK ERCC1 MST1R HDAC5 MDK TRMT61A POGZ XRCC3 GSDME REXO1 NUPR1 PAPPA2 PCDHA10 KYAT3 RERE EIF3CL ARL17B MTCH2 TM6SF2 ZC3H7B HARS1 KAT8 DCP1B FMNL1 RAB27B CLN3 MOB4 TOM1L2 FAHD2B SMAD5 DDB2 CFAP119 LIN28B CHST10 ASPHD1 DIMT1 PCDHA2 ZNF749 FCGRT OGFOD2 SACK1G MAST3 LAMB2 ADAM10 MACIR RBM26 EIF3C DYNLT5 BCL3 MPPED2 LMOD1 ENDOG PSMB4 PMFBP1 MAPKAPK3 ZFYVE21 SCG3 CKAP5 AMFR C3orf62 ZBED4 ARL17A DNAH11 TAB1 COQ8A NEK4 BTBD18 RPS17 CDC42 PPP2R2D RPS26 NMB CACNA1I IREB2 SBNO1 PRSS16 ZNF501 TOMM40 IHO1 ZNF668 MAPT EDEM2 APBB3 XPNPEP3 CD40 FANCI KIFBP HBP1 PLPP5 SMC5 ADORA2B AKT3 TCTN1 CSE1L SF3B4 UBA7 EGFR SF3B1 LRRN3 CYSTM1 FADS1 IDUA

Column: pgen.1009918.s004.xlsx-CEWAS-geneSymbol
Caption: Contrasting the significant genes detected by each method (**S4 Table**)  Gene detection statistics.(XLSX)  Click here for additional data file
Genes (358): NAGA RTN4RL1 CYP2D6 KYAT3 CACNA1I PBX4 FAHD2B MCHR1 PLA2G15 WNT4 TKT CNNM2 PCDHA10 TET2 MARK4 DUS2 OSBP2 STAU1 APOBR SF3B4 HAPLN4 CLN3 NRDC DDB2 GPX1 NME2 ZSWIM7 MAPT KIFBP PCDHA8 ERCC2 APOC2 NPIPB9 TMCO6 SACK1G TIMP4 MIEF1 RHEBL1 ELP4 LRP4 WDCP ZNF749 MRM2 PMFBP1 TOMM40 CDHR1 CCS STK4 H4C8 LRRC37A FCER1G H4C3 APBB3 RPS17 CSE1L HABP4 CPEB1 CD38 PRKAR2A VPS29 ACE BLOC1S3 RAB13 FGFRL1 FCF1 ADISSP IREB2 NEK4 MDK CORO7 DISP2 FADS1 ANP32E NDUFAF2 SHISA8 DND1 PGF ITIH4 UBA7 CKAP5 POLR1G SOX7 DYNLT5 CUL3 SCG3 FMNL1 INKA1 RPRD2 TESC RERE YPEL4 DDX27 HARS1 ERCC1 MMS22L TAB1 FBXW9 STRC IHO1 SGTB ARL17B HARS2 LETM2 TNKS2 ZBED4 PROX2 RBM26 LRRC37A2 IDUA PLEKHM1 DCP1B CILP2 MCRS1 SLC39A13 FAM86B1 SH2B1 EGFR TSNARE1 XRCC3 SNX19 DCAKD AMT SBNO1 LTBP2 RPS26 ZC3H7B BTN3A2 PAPPA2 SCARB2 MMAB ASB3 FNBP4 GRM8 PPP4C C1QTNF4 PPP6C TMEM200B ARL14EP SMC5 LRRC4 CDC14B YPEL3 PCMTD1 RPA3 GSDME PBRM1 LIN28B MBTD1 FUT2 RABEP2 NPM3 BCL3 EIF3CL STX1B DHX38 RBL2 MTMR9 BTBD18 GCC1 FAM167A DOT1L EIF3C MPPED2 NDUFA13 GIGYF1 ZMAT2 POGZ XPNPEP3 ZMIZ2 NPIPB6 NPIPA2 MGAT3 CRAT ZNF502 TFB1M NISCH TOM1L2 COA8 FCGRT DOC2A CLPTM1 OGFOD2 PACSIN3 ZNF184 FOXO6 UQCRC1 SFMBT1 FBXL4 PFDN1 ENOPH1 SULT1A1 ATP13A1 CEACAM19 ELP1 SEMA3G THOC7 MAU2 ATXN7 RBM6 NCOA1 ZNF501 HYAL1 PLEKHB1 TEX14 SND1 KLC1 WDR82 IP6K2 NME1-NME2 GATAD2A NDUFAF6 CYP17A1 NUP42 GLYCTK AKIP1 UBE2D3 NLRC4 TTC19 DPY19L3 ATP2A1 PPP2R2D HDAC5 MAPKAPK3 CFAP119 DNAH11 RNF123 MS4A4A FANCI STX4 SMIM45 RSRC1 SLC12A5 MST1R TAL1 GNAI2 PCDHA2 DOCK4 AKT3 C9orf72 MON1A MAST3 TREX1 NUP160 SLX1B DCAF16 SMDT1 IGSF9B DIMT1 APOC1 SPCS1 TCTN1 SGF29 TMEM258 TAOK2 PLPP5 HP1BP3 SF3B1 PRSS36 TRIM38 NUPR1 GSTM4 TRMT61A ARL17A MFAP3L NFATC2IP GATB FURIN ADORA2B TM6SF2 EMX2 COQ8A SLC35G5 SEMA3F MACIR ENDOG TUG1 PHETA2 HSD3B7 CPEB3 GPT SETD6 TMEM219 TMEM106B FES CYRIA JRK LRRN3 PICALM PSMB4 LMOD1 NMB ATP23 HEXIM1 ZDHHC5 KAT8 LSM1 ZNF296 AMFR INO80E LAMB2 GPNMB MOB4 MTCH2 C3orf18 RAB27B SCAI CCDC68 CALN1 PEF1 C3orf62 PRSS16 B3GLCT PVR ZNF391 CHST10 ZFYVE21 GOSR1 NDUFS2 VSIG2 GMPPB MINDY2 SMAD5 ASPHD1 SCRIB KMT5A ZNF112 GCN1 AP3B2 ZNF800 TAF6 ZNF668 EDEM2 CDH8 ZNF770 TNFRSF13C RC3H1 GNL3 ZNF197 CD40 ADAM10 LMAN2L HBP1 TUFM PCCB CHMP3 REXO1 KCNB1 STIMATE KLHL32 TMEM33 DALRD3 CDC42 ARFGEF2 BORCS7 AFF3 CGREF1 NR2F1 CYSTM1

Column: pgen.1009918.s004.xlsx-MetaXcan-ENSG
Caption: Contrasting the significant genes detected by each method (**S4 Table**)  Gene detection statistics.(XLSX)  Click here for additional data file
Genes (332): LSM1 PSMD3 SCAI RTN4RL1 CDC14B RBL2 PINX1 FSCN2 SGF29 CCDC6 ZNF823 IRF3 STK4 RAB13 LMAN2L PRKAR2A SHARPIN NLRC4 FZD5 NPIPB6 PLEKHO1 RNF123 TSNARE1 TMEM161B GSDME MGAT3 CSTPP1 STAU1 PBRM1 SPDYE3 TEX14 SMIM45 ZNF197 SEMA3G STK40 SULT1A1 TRMT61A MAMSTR GNL3 ZNF502 UBE2D3 SEMA3F ARF3 RPS17 KCNN3 TRANK1 BTN3A2 PPP2R2D GCC1 CHRNE FOXO6 MST1 LAT NSF CPEB1 STIMATE DISP2 PCNX1 NDUFS2 HSD3B7 SMARCAD1 LRRN3 CHMP3 C9orf72 PRADC1 SARM1 PRSS36 NBEAL1 SF3A3 ZC3H7B METTL21A KLHL32 SLCO1C1 ACE GIGYF1 PCCB PLPP5 MON1A MCHR1 GLYCTK MOB4 CYSTM1 CORO7 TET2 H4C3 MTMR9 C1QTNF4 HYAL1 CNNM2 CLIP1 LETM2 CALN1 FNBP4 SLTM GATB SH2B1 FAM86B1 GPR26 ZNF408 AFF3 AMT MTCH2 BCL3 NFATC2IP CD38 EIF3C SETD6 PWWP2A NPIPB9 KLC1 TMEM219 MAIP1 NMT1 FPGT-TNNI3K DNAJC11 DIMT1 TMEM200B FADS1 MGST1 GSTM4 GATAD2A FBXL17 NDUFAF2 KMT5A ZDHHC5 COQ8A STX1B GMPPB NEK4 DYNLT5 CRB1 RASAL1 H2AC6 SETD1A GRM8 FCGRT TDRKH MAFK SLC26A6 TMEM33 DRC3 NUPR1 WDR82 RAB8B SLC38A3 ATP23 LRRC37A EEF1D NT5DC3 MPPED2 ZMIZ2 B3GLCT FCER1G LIN28B MDK ZNF501 CUL9 PVR ITIH4 SIRT4 ORC4 CLN3 SND1 TMEM258 TAL1 JKAMP ADORA2B SLC43A3 SMAD5 MST1R DISP3 PRKAG1 STX4 DCAF16 TRIP6 BIN1 PROX2 CDK2AP1 GOSR1 IREB2 NDUFA2 TUFM RERE ASCC3 LMOD1 HARS2 ABCB1 CDHR1 UBXN2A ADO PCDHA2 FAM167A ERCC2 KLHDC8B KAT8 CGREF1 VSIG2 GPR27 CD40 L3MBTL2 XRCC3 RABEP2 SCARB2 SF3B4 FBXL15 CGGBP1 THOC7 GANC CYP17A1 RAB29 MS4A4A TMEM106B VPS29 RBM6 CEACAM19 CKAP5 ZNF536 CTNNB1 JRK CHST10 TMCO6 KCTD13 RAD9A AP3B2 NUP42 CRAT RHEBL1 SCFD1 CFAP119 KAT5 SMDT1 PPP6C USP34 IDUA MED30 STRC NKPD1 LRRC37A2 NRBF2 EGFR CYP2D6 BTRC NUP160 TRAPPC6A ZNF296 GNAI2 ZFTRAF1 SCG3 SLC35G5 ZMAT2 ZNF184 DHX38 SEH1L CELF1 GPX1 CSE1L ZMAT3 RIN3 ARFGEF2 GAL3ST4 PTPRF FOXN2 SMIM32 ARL17A PEAK3 MRM2 PSEN2 SH3RF1 GIGYF2 BRWD1 AKT3 TCF4 PHETA2 SFMBT1 ZFYVE1 DDRGK1 CUL3 NPM3 GPNMB BAG5 LRRC4 XKR6 KIFC2 SNX19 HEXIM1 KCNQ5 TOMM40 PEG10 RPRD2 TM6SF2 PDLIM7 RSPO3 MSL2 ZSWIM7 STAG3 CREB3L4 LRFN5 EIF3CL LRP4 NUBP2 FES MAU2 ZSCAN5A SPCS1 TNFRSF13C INO80E NME9 MAPT IK CCDC71 NDUFS3 OGFOD2 FURIN NAGA SH3GL2 AS3MT TMEM151A ELP4 PRSS16 SEMA3B BORCS7 PPIP5K1 PLEKHM1 CDH8 GRN GNAO1 SLC25A12 RPS26 SLC12A5 ADARB1 PCDHB7 NMB

Column: pgen.1009918.s004.xlsx-MetaXcan-geneSymbol
Caption: Contrasting the significant genes detected by each method (**S4 Table**)  Gene detection statistics.(XLSX)  Click here for additional data file
Genes (331): MGST1 NUP42 FCGRT CGREF1 GPNMB VPS29 KAT5 TM6SF2 NEK4 TMEM106B SLC12A5 ARFGEF2 BRWD1 DCAF16 DDRGK1 ZNF197 RPS17 PINX1 UBXN2A ASCC3 HARS2 NLRC4 SLCO1C1 MSL2 LRRC37A LRRN3 PLEKHO1 RNF123 ORC4 CYSTM1 TSNARE1 CRB1 ZDHHC5 FBXL15 NSF TEX14 MTCH2 ADARB1 MAU2 ELP4 NPIPB6 TUFM CNNM2 FNBP4 NFATC2IP XRCC3 MST1R AS3MT HYAL1 ITIH4 LMAN2L GLYCTK STAG3 KCNQ5 MAMSTR FURIN USP34 PEG10 PRADC1 TMEM219 MST1 INO80E TOMM40 RSPO3 PLEKHM1 ADORA2B SMDT1 PLPP5 CREB3L4 MED30 CDH8 ZNF184 ARF3 DISP3 CORO7 KAT8 FAM86B1 ZMAT3 PRKAG1 CFAP119 ZMAT2 FADS1 MRM2 B3GLCT ADO BTN3A2 KMT5A FES IREB2 NAGA SARM1 THOC7 ZNF502 STRC CYP2D7 ZC3H7B CTNNB1 PHETA2 CKAP5 SLC35G5 PSMD3 FZD5 TDRKH FBXL17 STIMATE SFMBT1 SCFD1 GSTM4 ZSCAN5A RHEBL1 DRC3 RERE CYP2D6 CLIP1 DHX38 ZSWIM7 SULT1A1 SGF29 BAG5 EIF3C TRANK1 PROX2 CDHR1 TMCO6 ZNF823 MDK EGFR WDR82 SLC26A6 SEMA3G PCCB GPR27 CEACAM19 LRP4 KLC1 SPCS1 LRFN5 H2AC6 SNX19 PWWP2A SCARB2 NDUFS2 CHMP3 LETM2 TMEM258 RAD9A RBM6 SND1 CSTPP1 STK4 GCC1 GSDME PTPRF TMEM161B VSIG2 NME9 MCHR1 RBL2 PPIP5K1 EIF3CL TRAPPC6A NDUFA2 H4C3 SEMA3F PRKAR2A PDLIM7 NDUFS3 TCF4 SLC43A3 ZNF296 SLC38A3 ACE MOB4 IRF3 ZMIZ2 MS4A4A GMPPB SH3GL2 PRSS36 CSE1L GAL3ST4 SMAD5 SF3A3 GIGYF1 AP3B2 LAT SLC25A12 TET2 SCG3 SETD1A MON1A PPP2R2D GPX1 OGFOD2 CELF1 ARL17A SH3RF1 BCL3 NPM3 TMEM151A MGAT3 CUL9 CCDC71 NPIPB9 FPGT-TNNI3K FOXO6 NUPR1 STX1B NRBF2 GNL3 RTN4RL1 GPR26 MTMR9 ERCC2 TMEM200B KLHL32 TNFRSF13C RPRD2 CRAT PVR NBEAL1 PCNX1 AKT3 UBE2D3 MAFK CHRNE GATB RASAL1 CALN1 LMOD1 FOXN2 SCAI TAL1 ZNF501 TRIP6 JRK NKPD1 GOSR1 METTL21A ZNF536 IK CGGBP1 HEXIM1 ABCB1 C9orf72 PEAK3 CHST10 SH2B1 DNAJC11 LRRC37A2 AFF3 C1QTNF4 CYP17A1 RAB8B CLN3 CDC14B SETD6 HSD3B7 BIN1 PPP6C NT5DC3 NUP160 MPPED2 LSM1 PBRM1 KCTD13 TRMT61A SMARCAD1 DYNLT5 BTRC NDUFAF2 LRRC4 GANC CCDC6 ZFYVE1 KIFC2 CD38 NMB JKAMP RIN3 STAU1 GNAI2 GRM8 RAB13 XKR6 LIN28B DIMT1 FCER1G CDK2AP1 FSCN2 SIRT4 CUL3 NMT1 PRSS16 RABEP2 COQ8A PCDHB7 EEF1D SPDYE3 NUBP2 RPS26 GIGYF2 IDUA ATP23 SEH1L CD40 SHARPIN SLTM KCNN3 GRN SF3B4 RAB29 PSEN2 PCDHA2 L3MBTL2 GNAO1 DISP2 STX4 SEMA3B ZFTRAF1 CPEB1 TMEM33 AMT FAM167A BORCS7 KLHDC8B STK40 MAPT GATAD2A SMIM45 ZNF408

Column: pgen.1009918.s004.xlsx-EpiXcan-Unnamed_1
Caption: Contrasting the significant genes detected by each method (**S4 Table**)  Gene detection statistics.(XLSX)  Click here for additional data file
Genes (351): LIN28B CD38 BBS1 SOX7 FBXL17 EIF3C GLT8D1 NEIL2 SHISA6 CCDC71 PCDHA2 NCAM1 KCTD13 MED30 SIRT4 PINX1 FPGT-TNNI3K IGSF9B NPM3 SCARB2 TRIP6 SGF29 LRRC37A2 NEK4 HSD3B7 SEMA3G LRRN3 EIF3CL PRSS16 PSMD3 ADARB1 KAT8 RAB29 ERH VEGFB BIN1 TOMM40 DHX38 ZNF668 PBRM1 CALHM1 MGST1 GRN TMEM200B CFAP119 PPP2R2D NPIPB6 PHETA2 IRF3 MAPT ZC3H7B AMT FAM167A WDR55 LAT ACE FOXN2 SETD6 TMEM151A DNAJC11 TRAPPC6A BTN3A2 LSM1 MAU2 CTNNB1 MED8 JRK ESYT1 SULT1A1 HYAL1 CDK2AP1 PDLIM7 AKT3 TTC12 STAU1 RPRD2 VPS29 GATB MCHR1 THOC7 CEACAM19 GMPPB TESC FBXL15 ZNF501 LRRC37A SF3B4 GPX1 TET2 SH3RF1 TCTN1 DISP3 CSE1L NAGA FURIN ZNF746 MGAT3 S100A4 MST1R BTRC RPS26 OGFOD2 PPP1R37 CKAP5 CSRNP3 KAT5 RAB13 DCAF16 CALN1 PCDHA8 ZCCHC2 ACY1 HARS1 MS4A4A KIFC2 TSPAN31 MSL2 DALRD3 ATP23 SFMBT1 FADS1 TP53INP1 CHCHD3 PTPRF PSEN2 ZNF823 GNAO1 SEMA3F GNL3 PRADC1 SMIM32 PSMC3 KLHDC8B SF3A3 LRRC14 XRCC3 RIN3 SND1 TNFRSF13C GAK CYP2D6 URI1 NFATC2IP CDC14B DMTF1 CPEB1 PPP4C ZSWIM7 CORO1C PRKAR2A NDUFS3 TSNARE1 CYP17A1 SLC30A9 INO80E MOB4 ATP2A1 SLC38A3 COA8 SCG3 CGREF1 NPIPB9 PDIA3 PLPP5 DIMT1 MTCH2 CUL9 TMEM33 DDRGK1 TOM1L2 LRP4 ARL17A COQ8A PCNX1 ATXN7 RPS17 C9orf72 NT5DC3 L3MBTL2 KLHL32 HEXIM1 CELF1 TRMT61A STX4 GATAD2A BAG5 FXR1 NUP160 CREB3L4 RBM5 AFF3 BCL3 ABCB1 STK4 TM6SF2 SMIM45 SARM1 PVR GPR26 RBM6 LMAN2L B3GLCT FCER1G NRBF2 GIGYF1 ZNF789 MST1 RNF123 SHARPIN NIP7 SH2B1 HARS2 ARF3 FCGRT NMB CNPPD1 KCNN3 CYB561D1 GPLD1 ZMAT2 C1QTNF4 PRKAG1 SETD1A CIBAR1 LRRC4 SNX19 GLYCTK KYAT3 AS3MT MACIR PEF1 RABEP2 CSTPP1 RERE PPP6C FOXO3 ADORA2B SORCS3 CHRNE ABCB9 ZNF502 TMEM106B DISP2 ZNF296 NMT1 PPIP5K1 MRM2 CDH8 RHEBL1 ZNF391 GOSR1 SPDYE3 PCCB GSDME RBM26 ITIH4 TMEM219 PLEKHO1 GPNMB IDUA MFAP3L WNT4 ZNF197 ELP4 GANC RAB27B MAMSTR SLC26A6 MTMR9 RAB8B ORC4 SCAI JKAMP SULT1A2 SLC12A5 CD40 UGP2 TMEM258 NDUFAF2 STAG3 TRIOBP MON1A FOXO6 H4C3 STX1B GIGYF2 CYSTM1 ZDHHC5 CLIP1 MDK DDHD2 DND1 CNNM2 ZMAT3 CORO7 RBL2 GPR27 SPCS1 CDIPT STIMATE ZNF184 ZNF536 NUP42 GRM8 NKPD1 STK40 STRC APOE PWWP2A SEMA3B CCDC92 TRANK1 TUFM TMCO6 SLC25A12 BORCS7 ZSCAN5A NSF FNBP4 FSCN2 DYNLT5 ARFGEF2 SLC35G5 NDUFA2 FAM222A PLEKHM1 SMIM15 NKIRAS1 KLC1 ERCC2 ZNF408 NDUFS2 MAIP1 SCFD1 IREB2 PRSS36 NME9 VSIG2 CACNA2D2 TCF4 KMT5A ZMIZ2 BRWD1 MAST3 UBE2D3 CHMP3 WDR82 CHST10 GSTM4 PCDHA7 LRFN5

Column: pgen.1009918.s004.xlsx-EpiXcan-Unnamed_2
Caption: Contrasting the significant genes detected by each method (**S4 Table**)  Gene detection statistics.(XLSX)  Click here for additional data file
Genes (349): EIF3CL FSCN2 SULT1A2 L3MBTL2 AFF3 PLEKHO1 KCNN3 SFMBT1 MOB4 GRM8 PPIP5K1 UGP2 SPDYE3 MRM2 RERE IRF3 MON1A PVR NRBF2 TP53INP1 ZC3H7B TCTN1 ZNF391 SND1 CUL9 SH2B1 DISP3 ABCB9 C9orf72 CHST10 TMEM219 VPS29 ZSWIM7 CGREF1 STRC SH3RF1 GATB NDUFA2 CYP2D6 TMCO6 HARS2 NMT1 GPNMB CREB3L4 STK40 ADORA2B COQ8A LAT PLPP5 STX1B SETD1A ADARB1 CHCHD3 SLC30A9 PCCB FOXO6 H4C3 VEGFB LRRC4 ELP4 JKAMP RBM5 AKT3 MAMSTR LRP4 GOSR1 NIP7 CALN1 ZNF197 S100A4 NUP42 MSL2 GMPPB ZNF184 RPS26 FXR1 MS4A4A CLIP1 CHMP3 THOC7 CEACAM19 JRK TOM1L2 DISP2 DND1 CDIPT STAU1 SCAI AS3MT SLC38A3 BTRC CYB561D1 FOXO3 LRRN3 CSTPP1 ARFGEF2 MDK CYSTM1 NDUFS3 BAG5 ZNF501 NSF PPP6C TNFRSF13C BTN3A2 KCTD13 MAPT PRADC1 SORCS3 PRSS16 RPS17 PINX1 ATP2A1 C1QTNF4 GNL3 KLC1 STAG3 CDH8 SARM1 MAST3 SHISA6 LRRC14 EIF3C LMAN2L RHEBL1 FCGRT NT5DC3 KLHL32 MTCH2 CHRNE CNPPD1 PLEKHM1 TOMM40 GIGYF1 KLHDC8B NDUFAF2 GLT8D1 CORO7 PCDHA8 NUP160 CDC14B SHARPIN NEK4 RAB27B FURIN ZNF746 BORCS7 ACY1 ZNF408 NPIPB6 TSPAN31 KAT5 MFAP3L SLC35G5 GSTM4 DCAF16 PSEN2 RBM26 IDUA CNNM2 ZNF668 TRIP6 CPEB1 MGAT3 ITIH4 ATXN7 CALHM1 SCARB2 SLC26A6 ERCC2 HEXIM1 FAM222A HSD3B7 STX4 DDRGK1 TRIOBP ZNF502 PPP1R37 PPP2R2D TMEM33 SEMA3F HARS1 PPP4C PCDHA2 TCF4 ERH PRKAG1 ZMAT3 DYNLT5 BCL3 GLYCTK CD40 PCNX1 TET2 CSE1L MCHR1 MST1 GSDME ESYT1 SEMA3B PRKAR2A STK4 NPIPB9 DALRD3 PSMC3 DIMT1 RIN3 LRRC37A2 WDR82 CKAP5 GPR27 CCDC71 SLC12A5 MED30 IGSF9B HYAL1 URI1 SULT1A1 CCDC92 RAB8B CSRNP3 GATAD2A ZNF823 ZDHHC5 CYP17A1 DNAJC11 PHETA2 SPCS1 DMTF1 MAU2 ZMAT2 TMEM200B RABEP2 ORC4 TRMT61A PSMD3 SIRT4 NFATC2IP ZSCAN5A ZMIZ2 GPLD1 XRCC3 KYAT3 COA8 PWWP2A ZNF789 TESC NAGA FOXN2 BRWD1 PTPRF UBE2D3 DDHD2 GAK GNAO1 SGF29 TMEM151A MGST1 RBL2 VSIG2 SF3B4 INO80E GANC CIBAR1 IREB2 MED8 WNT4 BIN1 MTMR9 TUFM CELF1 SCG3 PCDHA7 SETD6 NME9 TMEM106B RBM6 APOE SNX19 SLC25A12 SOX7 PEF1 FADS1 SF3A3 FPGT-TNNI3K GRN FBXL15 NKIRAS1 AMT GIGYF2 STIMATE NCAM1 PDIA3 TRANK1 NMB CORO1C RPRD2 SMIM15 LSM1 KMT5A RNF123 ABCB1 FAM167A ZNF296 MST1R SMIM45 LRRC37A ZNF536 LIN28B TMEM258 CDK2AP1 NDUFS2 NPM3 BBS1 RAB29 FNBP4 ACE SCFD1 WDR55 CTNNB1 NEIL2 GPX1 TM6SF2 OGFOD2 ZCCHC2 DHX38 FBXL17 TTC12 SEMA3G PDLIM7 KAT8 TSNARE1 CACNA2D2 MACIR LRFN5 GPR26 KIFC2 FCER1G ATP23 B3GLCT NKPD1 CD38 RAB13 ARF3 PRSS36 TRAPPC6A CFAP119 ARL17A PBRM1
